Gene lists read by software from the paper's tables and supplementary files (Rummagene). Names were converted to human gene symbols, whatever the organism studied; row order is not kept.

Genes (8): B4GALT6, B4GALT5, B4GALT7, B4GALT3, GAPDH, B4GALT2, B4GALT1, B4GALT4
Column: cddis2013186a.nxml--Genes
Caption: QuantiTect SYBR Green PCR Kit (Qiagen). The primer pairs for PCR are listed in **Table 2**  The primer sequences used for quantitative real-time PCRB4GALT1B4GALT2B4GALT3B4GALT4B4GALT5B4GALT6B4GALT7SmoShhGLI-1GAPDH

Paper: PMC3698553
